Paper: PMC12366031
Gene lists read by software from the paper's tables and supplementary files (Rummagene). Names were converted to human gene symbols, whatever the organism studied; row order is not kept.

Column: 12865_2025_738_MOESM1_ESM.docx-1-Metagene
Genes (768): CYP27B1, FUCA1, CDH3, CCDC88A, SIGLEC9, FRAT2, TBX21, CEACAM8, FGF18, ABHD3, NCF1, PDE6C, ACAP1, CD48, CAPZA1, BCL11B, FCER1G, CREB1, ITGAM, PELO, CASQ1, CD69, SLC6A4, CXCR4, FCGR2A, CXCR2, OSBPL1A, MS4A6A, GLUD1, MMP12, CYLD, CLIC2, ZAP70, MMP15, GPR18, LAMP3, SETD7, HSPA6, AHSA1, KIR2DS2, YBX2, MAPK7, CDC7, GSTA4, CD101, TIGIT, CD3E, CCNA2, CYRIA, COL4A1, CD7, MAK, SIRPG, ARL1, CCL4, LMNB1, HEY1, FSTL1, DDX17, METTL21A, CD207, CEACAM3, CHST15, ITGA2B, FCGR2C, CCL13, HRH1, CXCR1, DGKH, S100A8, CYP27A1, LTC4S, TCL1A, LIPA, SPP1, IGFBP5, GPR65, IFT80, MINPP1, SIGLEC5, CPM, PKM, DCAF12, TRADD, ARHGAP25, CLEC10A, ST8SIA4, VNN2, RAB27B, FOXP3, SELP, GEMIN6, RAET1E, ZCRB1, ALOX15, CD209, ADA2, CD36, CSNK2A2, ZCCHC2, LTK, F13A1, HLA-DOB, FCRL5, CLEC7A, DYNLL1, NOS2, ICAM3, ELMOD3, NUCB2, LRRC32, NPL, TNFAIP2, CLEC9A, SH2D6, CXCL1, CLCN5, CALD1, MYC, ANK1, C2CD4A, CAPG, CETN3, ACTN4, ACP5, ADAM28, TFEC, IL17RE, PQBP1, MMD, CPA3, CSF2RA, SAMSN1, UPK3A, DAPP1, MSRB1, ADGRE3, F11R, PROK2, SRA1, TXNIP, EMP3, GPSM3, HLA-E, CCL5, TRIB2, ALCAM, ATM, ATP5F1B, STAB1, GAB3, TPK1, CRTC2, CASP3, DUSP6, MS4A2, NKG7, FADD, MAGED1, TLR9, GZMK, BRIP1, SELE, DRC2, AKNA, ENC1, CAMTA1, CREB3L4, APOBEC3A, STAC, HSPB6, CTPS1, CD300E, ISM2, ATP5MG, GATA2, MDH1, SIRPA, BMI1, FCRL2, LGALS1, AQP9, PDGFRL, CYTH1, CSRP2, AHCYL1, COL5A3, TNFRSF10C, ITGAL, DAZAP2, IVNS1ABP, NFKBIA, ATP10D, CD302, CTSG, IL21R, MGAM, KIR2DL3, CD300LB, CDHR1, CDH2, NRP2, TREM2, CD37, CD38, PLA2G4A, UQCRB, SIGLEC7, MPL, GSS, FTL, PDCD1, BZW2, VIM, HDGFL2, EXO1, KIR2DS5, IL23A, PLAU, TYRO3, ADGRE1, ABCA1, CNR1, INPP5F, PTGER2, SOX5, CCL21, KLF5, RBMS3, SMCO4, FCGR1A, RUNX2, LRRC42, ZEB2, PARVG, C5AR2, FST, CD72, CD200, ICAM2, COL23A1, HLA-DPB1, ADRM1, FOSB, LST1, TIPIN, SLC18A2, UBASH3A, CLEC4C, CCT6B, BIRC5, RYR1, IL34, DEPDC5, MOCOS, DLC1, HLA-DQA1, BST2, CCL1, LCK, FCN1, DPP4, FCGR2B, EVI5, IGF1, RETNLB, CREB5, SIK1, SPCS3, KANK2, HLA-DMB, SLC35B3, COX7A2L, SERTAD2, GLS2, DACH1, C1QB, CD109, AQP3, RPS7, ACTR3, PKD2L2, DUSP2, GRIN1, CD27, BACH2, MARCO, FKBP4, GPR27, TACSTD2, STAT5B, CSF2, RUBCN, FABP5, OGT, MYL6B, PTGS2, RTKN2, DOC2B, HNMT, XRCC6, TEX264, EMP1, EXOC6, IGSF6, IFITM2, CD3G, ITGB1, CD55, C1orf54, RGS16, CEBPA, LAIR2, CCL26, B3GALT2, AKR7A3, PNOC, IL10RB, CFLAR, SIGLEC8, LAMC1, KIR3DL1, PGGHG, THUMPD2, GATM, CDK5R1, CENPF, CMKLR1, ITK, PILRA, IL17RC, SLC15A3, BTNL8, DUSP14, IL17F, LDB3, CDC25C, CRYBB1, SKAP1, P2RY10, TRAF3IP2, C3AR1, EIF3M, RDX, FGF7, ESCO2, ALDH9A1, HUNK, REPS1, HS3ST1, TRAT1, PORCN, NCOA4, GBP3, CSF3R, GZMA, EXOSC9, AMPD2, PHLDA1, ABAT, HIVEP2, FBXO30, RPS24, FERMT3, GNG7, CCL18, FCGR3B, MICB, FN1, NIBAN3, CCL20, PSMC4, KRT80, TAL1, FUT5, HVCN1, CTSD, AIM2, AMT, CASP5, CCL14, SIGLEC1, CCR9, HSD11B1, ILDR1, FZD2, NCR2, ADAM8, ASGR2, CCR7, IL5RA, NR4A3, LSP1, CSTB, ATP6V1B2, HLA-DPA1, ITGA9, PDCD1LG2, FCGR3A, MMP25, ALDH1A2, BTN2A2, ASB2, ITIH2, NOTCH3, ATP5F1A, KIR2DL1, ARHGAP15, SP100, C1orf162, CD14, IFI16, LILRA5, CMA1, TMED2, CDA, ITGA4, MARCKSL1, UBA52, SMAD4, CD151, KRT23, CNPY4, CCNA1, CD86, ALDH3A2, PLEK, PDIA4, MC5R, SLC25A37, GLIPR1, USP9Y, PDE4B, IARS1, TNFSF14, PTGDR2, TNFRSF11A, TREML4, RNF141, SFXN3, CDC5L, SYNM, BCL2L1, ANXA5, CD6, DLEU7, IL18BP, ACADM, RAE1, SLA, PRC1, DAB1, TIMM13, CA2, ATIC, FABP1, CD83, CXCR6, PTGES2, CSTA, MICA, RPL37A, TMBIM6, RNASE2, GNAI1, CTSS, KRT86, CLEC17A, GREM2, NRP1, STAP1, C2CD4B, GMPR, SIT1, IL4R, STEAP4, SIGLEC14, FCAR, IL17A, MRC1, HLA-DQA2, CD53, FFAR2, HSPA4, GASK1B, AHNAK, AXL, NME8, STX4, LCORL, HDAC9, RAB38, VNN1, IDH3A, CCNB1, CR2, DPYD, GNLY, CD40, SLAMF9, SNURF, MICAL3, FUT4, NOL11, IRF1, GATA3, ITGB2, SDCBP, NAA16, F12, IL17C, CD84, HELLS, PNPLA6, AKT3, SELL, KIR3DL2, CCL23, PIK3IP1, BST1, STAT5A, CSF1, FYN, NFATC2IP, BASP1, FURIN, ADAMTS12, CD2, CTBS, KLHL7, ABTB1, TNIP2, ELMO2, CD180, PSAT1, GDE1, ST3GAL6, GIPR, CCL3L3, LAMP2, ASGR1, GM2A, ADAM12, SIGLEC10, KIR2DS4, SLC7A7, CD160, BBS12, AHCYL2, CTSZ, HDC, IL17RA, IRAG2, CCL3L1, KLRF1, TLR8, RRAGD, RETREG1, CLEC5A, LIME1, HAL, CD79B, ADCY9, CD96, CSE1L, FPR1, DARS1, FCRL6, B3GALNT1, GUSB, RNF125, EIF4A1, NUF2, SCG2, EGR3, CFP, CYBB, DHFR, TOGARAM2, CLEC4A, PDPN, CD4, GPX1, METRNL, CD59, BIRC3, KDM4C, NDUFB9, IL3RA, CD70, DLL4, UBD, CD68, LILRB5, SORL1, GRB2, MBP, GPRC5C, DNAJC12, GZMH, C5orf15, LONRF3, BCL2, ENPP1, SEC14L1, C1QC, GPR183, CD63, XPO6, WIPF1, PRDX1, B3GAT1, RALB, KIR2DS1, TMPRSS3, RNASE3, ABCD1, TNFRSF1A, CLECL1, ULBP1, TOX4, GPT2, RHOA, CD8A, CD3D, MFAP3L, KIR2DL2, SIGLEC6, CCR2, CARD8, TREM1, P2RY14, CNPY3, PTRH2, LRP1, DAB2, SH3KBP1, IKZF1, MNDA, RNF128, RAB1A, CD1D, RRP12, UPP1, BCL6, NCAM1, MPZL1, NCR1, VCAM1, DOCK9, PTGS1, CD33, GPR25, CDK5, ENTPD5, OFD1, HTR2B, RGS1, INKA2, EZH2, L1CAM, PSAP, CD52, DAPK1, ITGB4, CHRM3, GZMM, TAGAP, COL4A4, TNFRSF17, KLHL21, KNTC1, PDCD6, BTN3A2, ATP6V1A, GFPT2, CBX6, ERBB3, FPR2, ARHGAP10, CRTC3, CLIC3, FES, KLRC1, FLT3LG, FOSL1, CNR2, FCRL4, TRAF1, NEFL, WNT5B, TSLP, IL32, FCRLA, CFHR3, KLRG1, KIRREL3, TNFRSF6B, HS2ST1, DDX55, ANKRD22, S100A9, CDKN3, FRMD4A, HAVCR1, HAPLN3, RPS9, RARA, DAXX, IL26, CD300LF, PRSS23, MLST8, CAVIN2, TREML1, FCRL3, HOXA1, C1GALT1C1, SPIB, CD22, CD19, HIGD1A, FGF2, GABARAP, DAPK2, AICDA, CSF1R, ENG, ACTG1, DYRK2, THBD, CHST12, RCSD1, PHRF1, IGF2, LGMN, APOL3, FZR1, ETS1, NTRK1, KIF11, MS4A1, CD47, FCER1A, MAN1B1, CFL1, BLK, GPR137B, EIF1, CCR5, IL2RB, ABCB1, FCRL1, FASLG, S100A4, CRTAM, AIF1, HK3, P2RX5, IL1RN, SAV1, S100A12, IL12A, CLEC1A, ADAMTS3, PTGIR, DBNL, CLTB
